Paper: PMC13808891 (part 3 of 3)
Gene lists read by software from the paper's tables and supplementary files (Rummagene). Names were converted to human gene symbols, whatever the organism studied; row order is not kept.

Column: 41598_2026_73915_MOESM6_ESM.xlsx-DC_Con_vs_W0166-Gene
Genes (2276): A4GALT, ABAT, ABCA10, ABCA5, ABCA9, ABCB1, ABCC5, ABCD2, ABCG2, ABCG4, ABHD12B, ABHD14A, ABI3, ABL2, ABLIM1, ABLIM3, ABRACL, ABTB2, ACADM, ACER2, ACKR4, ACOT11, ACOT9, ACOX2, ACP2, ACP3, ACP6, ACSL1, ACSS1, ACTR3C, ADA, ADAM12, ADAM15, ADAM19, ADAM23, ADAM28, ADAM8, ADAMDEC1, ADAMTS14, ADAMTS15, ADAMTS5, ADAR, ADARB1, ADAT2, ADCY6, ADGRA3, ADGRB1, ADGRF5, ADGRG2, ADGRG6, ADHFE1, ADISSP, ADM, ADORA2B, ADORA3, ADRB2, ADTRP, AFAP1, AFAP1L1, AFAP1L2, AFDN, AFF2, AGAP1, AGAP9, AGFG2, AGRN, AHR, AIF1, AIFM2, AIG1, AIM2, AK4, AK8, AKR1C4, AKT1S1, AKT3, ALAD, ALAS1, ALDH2, ALDH5A1, ALDH7A1, ALOX15, ALOX15B, ALPK3, AMOTL1, AMPD3, AMPH, AMZ1, ANG, ANGPTL7, ANKLE1, ANKLE2, ANKRD1, ANKRD18A, ANKRD30BL, ANKRD33B, ANKRD34A, ANKRD52, ANLN, ANO9, ANPEP, ANXA10, ANXA9, AOX1, AP1S3, AP2A2, APAF1, APBA1, APBA3, APBB1IP, APBB2, APLN, APOBEC3F, APOBEC3G, APOBEC4, APOL1, APOL2, APOL3, APOL4, APOL6, APOO, APPL2, AQP3, AQP9, ARAP2, ARAP3, ARFGAP3, ARHGAP11A, ARHGAP20, ARHGAP24, ARHGAP26, ARHGAP31, ARHGAP4, ARHGAP6, ARHGAP9, ARHGEF28, ARHGEF6, ARHGEF9, ARID5B, ARL10, ARL3, ARL5A, ARL5B, ARMC2, ARNT2, ARPIN, ART4, ASAP1, ASAP2, ASF1B, ASGR1, ASIC1, ASPM, ASRGL1, ASTL, ASTN2, ATAD2, ATF3, ATF5, ATG4C, ATOSA, ATOX1, ATP10B, ATP11C, ATP13A1, ATP1B2, ATP23, ATP6V0D2, ATP6V0E2, ATP8B2, ATP8B3, ATP8B4, ATPAF1, AURKB, AUTS2, AVIL, AVPR2, AXDND1, AXL, B3GALT2, B3GLCT, B3GNT7, B4GALT1, B4GALT5, B4GAT1, BAALC, BACE1, BANK1, BANP, BASP1, BATF, BATF2, BATF3, BBOF1, BCAR1, BCAS1, BCL11A, BCL2, BCL2A1, BCL2L11, BCL2L14, BCL3, BCL9L, BCORL1, BDKRB2, BEAN1, BEX3, BHLHE40, BHLHE41, BICDL1, BID, BIN1, BIN2, BIRC2, BIRC3, BIVM, BLM, BLVRB, BMAL2, BMP6, BMP8B, BOLL, BRCA1, BRD4, BST1, BST2, BTBD19, BTG1, BTG3, BTK, BUB1, BUB1B, C10orf105, C11orf21, C16orf54, C17orf58, C19orf67, C1RL, C1S, C1orf162, C1orf21, C21orf58, C3, C5orf15, C5orf58, C9orf40, CA11, CA12, CA13, CABLES1, CABP4, CACFD1, CACHD1, CACNB4, CALCR, CALCRL, CALHM2, CALM2, CAMK1, CAMK1G, CAMK2G, CAMKK1, CAPN11, CAPN5, CARD9, CARHSP1, CARMIL1, CASP5, CASP7, CASQ1, CASS4, CASTOR1, CASZ1, CAT, CAVIN3, CAVIN4, CBLN3, CBX8, CCDC112, CCDC120, CCDC149, CCDC15, CCDC154, CCDC170, CCDC171, CCDC28B, CCDC34, CCDC57, CCDC68, CCDC80, CCL1, CCL17, CCL2, CCL20, CCL22, CCL23, CCL3, CCL4, CCL5, CCL7, CCL8, CCNA2, CCNB1, CCNB1IP1, CCND2, CCNE1, CCNE2, CCNF, CCR2, CCR7, CCRL2, CCSER1, CD101, CD160, CD163, CD163L1, CD180, CD19, CD1A, CD1B, CD1C, CD1D, CD200, CD200R1, CD22, CD226, CD274, CD28, CD300A, CD300E, CD36, CD37, CD38, CD40, CD40LG, CD44, CD48, CD5, CD52, CD58, CD6, CD80, CD82, CD83, CD9, CDA, CDC42EP2, CDC42EP3, CDC45, CDC6, CDC7, CDCA2, CDCA3, CDCA5, CDCA7, CDCA7L, CDCA8, CDH13, CDH2, CDK1, CDK14, CDK18, CDK5R1, CDKN1A, CDKN2B, CDR2L, CDYL2, CEACAM1, CEACAM19, CEBPA, CEBPB, CEMIP, CEMIP2, CENPF, CENPH, CENPK, CENPP, CENPU, CENPW, CEP131, CEP135, CEP41, CEP55, CEP78, CEP85L, CERS6, CES3, CETP, CFAP251, CFAP44, CFAP61, CFB, CFD, CFI, CFLAR, CFP, CGAS, CGN, CGNL1, CHAF1B, CHEK1, CHEK2, CHI3L1, CHID1, CHMP5, CHPT1, CHRM5, CHRNA10, CHRNA2, CHRNB2, CHRND, CHRNE, CHST14, CHST2, CHST3, CHST7, CIART, CIMAP1B, CIROZ, CIT, CKAP2, CKAP2L, CKAP4, CKB, CKMT2, CLCF1, CLDN1, CLDN7, CLEC10A, CLEC11A, CLEC12A, CLEC1A, CLEC4A, CLEC4D, CLEC4E, CLEC6A, CLEC7A, CLIC4, CLTCL1, CLU, CMC4, CMPK2, CMTM6, CMTM8, CMTR1, CNN3, CNOT10, CNPY4, CNRIP1, COA1, COBL, COL13A1, COL17A1, COL25A1, COL4A2, COL5A3, COL6A1, COL6A2, COMMD6, CORO1A, CORO2A, COXFA4L3, CP, CPNE9, CPVL, CR1L, CRACD, CRACDL, CREB3L4, CRIM1, CRIP1, CRISPLD2, CRTAM, CRTAP, CRYL1, CSF1, CSF2RB, CSF3R, CSGALNACT1, CSRNP1, CSRNP2, CSRP2, CST7, CTDSPL, CTH, CTNNAL1, CTNNBIP1, CTRL, CTSF, CTSV, CTTN, CTTNBP2, CUL1, CXCL1, CXCL10, CXCL13, CXCL16, CXCL2, CXCL3, CXCL5, CXCL8, CXCL9, CXCR1, CXCR4, CXCR5, CYB561A3, CYB5R2, CYB5R3, CYBB, CYBRD1, CYP27B1, CYP2D7, CYP2S1, CYP2U1, CYP7B1, CYRIA, CYSLTR1, CYTIP, CYYR1, DAB2, DAPK1, DAPP1, DBP, DCANP1, DCLK2, DCLK3, DCP1A, DCUN1D3, DCUN1D4, DDAH1, DDAH2, DDIAS, DDIT4, DDR2, DDX60, DDX60L, DEF6, DENND11, DENND2B, DENND2C, DENND3, DENND4C, DENND5A, DEPDC1B, DEPDC4, DEPP1, DEPTOR, DESI1, DGKE, DHFR, DHRS3, DHRS9, DHX58, DIAPH3, DIP2A, DIPK1A, DIRAS1, DISP1, DISP2, DLG5, DLGAP2, DLGAP4, DLGAP5, DLK2, DMD, DNAH11, DNAH17, DNAH3, DNAH7, DNAI3, DNAI4, DNAJA1, DNAJB13, DNAJB6, DNAJC6, DNAJC9, DNHD1, DNM1, DNMBP, DNMT1, DNMT3A, DNMT3L, DOCK4, DOK2, DOK6, DOT1L, DPCD, DPEP2, DPY19L3, DPYSL3, DRAM1, DRC10, DRC12, DRC8, DSCC1, DSG2, DSP, DTL, DTX2, DTX3L, DUSP2, DUSP23, DUSP4, DUSP5, DUSP7, DUT, DVL3, DYNC2H1, DYNLT1, DYNLT4, DYRK3, DZANK1, E2F1, E2F2, E2F7, E2F8, EBF1, EBI3, ECE1, ECHDC1, EDARADD, EDEM1, EEF1AKMT1, EEF1AKMT3, EEPD1, EFHC1, EFNA4, EGR1, EGR3, EHD1, EHD3, EHF, EIF2AK2, ELOVL7, EMB, EME1, EME2, EMP1, ENC1, ENDOU, ENKD1, ENPP2, ENTHD1, ENTPD1, ENTPD5, ENTREP1, EPAS1, EPB41L5, EPHB6, EPM2A, EPOP, EPOR, EPS8, EPSTI1, EREG, ERICH1, ERMN, ERN1, ERP29, ESCO2, ETS2, ETV3, ETV6, EVI2A, EVI2B, EXO1, EXOSC4, EYA4, EZH2, F11R, F13A1, F3, F8, FABP4, FAM111B, FAM117B, FAM124A, FAM13A, FAM151A, FAM161A, FAM161B, FAM186B, FAM90A1, FANCB, FANCI, FAS, FASN, FAT2, FAXDC2, FBRS, FBXL2, FBXO16, FBXO6, FBXW5, FCAR, FCER1A, FCER2, FCGR2B, FCGR2C, FCHO1, FCMR, FCN1, FDXR, FEN1, FERMT1, FERMT2, FES, FFAR2, FFAR4, FGL2, FHL1, FHOD3, FIGNL1, FILIP1L, FJX1, FLI1, FLT3, FMNL1, FMNL2, FMNL3, FNBP1, FNDC3B, FOLR1, FOLR2, FOS, FOSL2, FOXD4, FOXO1, FOXQ1, FOXRED2, FPGS, FPR2, FRAT1, FRAT2, FRK, FRMD4B, FRMD5, FRMD6, FRRS1, FSCN1, FSD1L, FSTL1, FTH1, FUCA1, FUZ, FXYD5, FXYD6, FZD3, FZD7, G0S2, GADD45A, GADD45B, GALM, GALNT18, GALNT3, GAPT, GAREM2, GARIN1A, GARNL3, GAS1, GAS2L3, GASK1A, GATM, GBP1, GBP2, GBP3, GBP4, GBP5, GCH1, GCHFR, GCLC, GCNT1, GCNT4, GCSAM, GDA, GDE1, GDPD1, GDPD3, GDPD4, GDPD5, GEM, GGT5, GGTA1, GIMAP1, GIMAP7, GINS1, GINS2, GINS3, GJB2, GJD3, GK, GK3, GKAP1, GLCCI1, GLCE, GLIPR1, GLIS3, GLRA1, GLS, GLT1D1, GMFG, GMPR, GNA12, GNAI1, GNAL, GNG2, GNG7, GNPDA1, GOLGA6L4, GOLGA8H, GOLGA8K, GP1BA, GPBAR1, GPC5, GPD1L, GPD2, GPR132, GPR137, GPR137C, GPR141, GPR146, GPR155, GPR156, GPR157, GPR158, GPR162, GPR171, GPR183, GPR34, GPR52, GPR82, GPR84, GRAMD1A, GRAMD1B, GRAMD4, GREB1, GRHL1, GRIK1, GRINA, GRIP2, GRK5, GRSF1, GTPBP1, GTPBP2, GTPBP3, GTSE1, GUCY1A1, GUCY1B1, GUCY2F, GYPC, GYS1, H1-1, H1-5, H2AC13, H2AC16, H2AC17, H2AC4, H2BC13, H3C11, H3C12, H3C2, H3C3, H3C7, H3C8, H4C1, H4C13, H6PD, HACD4, HADH, HAL, HAPLN3, HASPIN, HAUS5, HCAR2, HCAR3, HCK, HDX, HECTD2, HECW2, HELZ2, HERC5, HERC6, HES6, HESX1, HFE, HGF, HHEX, HIPK2, HIRIP3, HIVEP1, HIVEP2, HLA-DMB, HLA-DOB, HLA-F, HLTF, HMG20B, HMGB2, HMGCS1, HMGN5, HMOX1, HOMER3, HOXA3, HPF1, HPGD, HPSE, HRH1, HS2ST1, HS3ST2, HS3ST3B1, HSD11B1, HSD17B11, HSF4, HSH2D, HTR2B, HTR7, HUS1B, HYOU1, ICA1L, ICAM1, ICOSLG, ID2, IDH1, IDH2, IDO1, IER3, IER5, IER5L, IFI27, IFI35, IFI44, IFI44L, IFI6, IFIH1, IFIT1, IFIT2, IFIT3, IFIT5, IFITM1, IFITM3, IFNAR1, IFNLR1, IFT172, IFT22, IFTAP, IGF1R, IGFBP4, IGSF3, IGSF8, IKBIP, IKBKE, IKZF2, IKZF4, IL12B, IL15, IL15RA, IL16, IL17RE, IL18, IL18R1, IL1A, IL1B, IL1RN, IL20RB, IL21R, IL23A, IL23R, IL2RA, IL2RG, IL31RA, IL32, IL4I1, IL4R, IL6ST, IL7, IL7R, IMPA2, ING2, INHBA, INKA2, INPP5J, INSM1, INSR, INTU, IPCEF1, IQCK, IRAG2, IRAK1BP1, IRAK2, IRF1, IRF4, IRF7, IRF9, ISG20, ITGA1, ITGA10, ITGA4, ITGA9, ITGAD, ITGAL, ITGB5, ITGB8, ITIH1, ITM2C, ITPKB, ITPR1, ITPRIPL1, IZUMO4, JADE2, JADE3, JAG1, JAK1, JAK3, JAML, JCAD, JPH4, KANK1, KANK2, KAT2A, KAZN, KCNA3, KCNAB2, KCNE1, KCNE3, KCNJ1, KCNJ2, KCNJ5, KCNK5, KCNK6, KCNMB1, KCNMB4, KCNN1, KCNN4, KCNQ3, KCNRG, KCNS1, KCNS2, KCTD12, KCTD15, KCTD6, KDM2B, KDM6A, KDM6B, KIAA0825, KIAA1671, KIF11, KIF14, KIF15, KIF18A, KIF1B, KIF20A, KIF20B, KIF24, KIF2A, KIF2C, KIF3C, KIF4A, KIFC1, KL, KLC2, KLF12, KLF4, KLF5, KLF6, KLHDC8B, KLHL29, KLHL41, KLRF1, KLRG1, KMO, KMT2A, KMT2D, KNL1, KNOP1, KNSTRN, KPTN, KRABD3, KREMEN2, KSR1, KYNU, L1CAM, L3MBTL4, LAD1, LAMA3, LAMB3, LAMP3, LAP3, LAT2, LCP2, LDLR, LDLRAD4, LGALS2, LGALS3BP, LGMN, LGR4, LHFPL4, LHFPL6, LILRA5, LILRB1, LILRB4, LIMCH1, LIMK2, LIN9, LIPA, LITAF, LMNB1, LMO2, LMO3, LNP1, LONRF1, LOXL3, LPAR6, LRG1, LRP12, LRP5, LRP6, LRRC1, LRRC23, LRRC25, LRRC3, LRRC32, LRRC74A, LRRN2, LRRN3, LRRTM2, LSMEM1, LSS, LTA4H, LTB4R, LY6E, LY75, LY86, LY9, LYL1, LYN, LYSMD2, LYST, LZTFL1, M1AP, MACC1, MACROD2, MACROH2A2, MAD2L1, MAF, MAFF, MAML3, MAMLD1, MAN1C1, MAOA, MAP1B, MAP1LC3A, MAP2K3, MAP3K13, MAP3K14, MAP3K8, MAP4K1, MAP7, MAPK11, MAPK3, MARCHF3, MARCHF9, MARCKS, MARCKSL1, MARCO, MARVELD1, MARVELD2, MB21D2, MBNL3, MBOAT1, MCEE, MCF2, MCM3, MCM6, MCM8, MCOLN2, MCRIP2, MCTP1, MCUB, MCUR1, ME1, ME3, MED15, MED16, MEF2C, MEGF6, MEI1, MEIS3, MELTF, MEP1A, MET, METAP1D, METTL1, METTL18, MEX3B, MEX3D, MFGE8, MFNG, MFSD12, MGAM2, MGAT3, MGLL, MGRN1, MGST2, MICAL3, MICALL1, MICALL2, MIDN, MIF4GD, MINDY1, MINK1, MKI67, MKNK1, MLF1, MLLT6, MMD, MMP12, MMP14, MMP25, MMP9, MMS22L, MN1, MNDA, MNS1, MOB3A, MORC4, MORN2, MORN4, MOSPD3, MOV10, MPO, MPP1, MPPE1, MPZL1, MPZL3, MRC1, MREG, MRM2, MRPL48, MRTFA, MS4A4A, MS4A6A, MSANTD3, MSC, MSH2, MSL3B, MSR1, MST1R, MT1E, MT1F, MT1G, MT1X, MT2A, MTARC1, MTCL1, MTF1, MTFMT, MTFR2, MTHFD2, MTUS1, MUC6, MUSK, MVP, MX1, MX2, MXD1, MXD4, MYB, MYBL1, MYBL2, MYBPC3, MYCL, MYD88, MYH11, MYH7B, MYO10, MYO1A, MYO1D, MYO1G, MYO5C, MYO7A, MYOM2, MYOZ1, MYPOP, N4BP1, N4BP2L1, NAA25, NAALADL2, NAIP, NAMPT, NAPA, NAV1, NAV2, NBEAL2, NBN, NBPF1, NCAPG, NCAPG2, NCAPH, NCCRP1, NCDN, NCF1, NCK2, NCOR2, NCS1, NDC80, NDE1, NDRG1, NECTIN2, NECTIN3, NEGR1, NEO1, NET1, NEURL3, NFAT5, NFATC2, NFE2L3, NFIA, NFIL3, NFKB1, NFKB2, NFKBIA, NFKBIB, NFKBID, NFKBIE, NFKBIZ, NFXL1, NHSL2, NIBAN1, NID1, NID2, NINJ1, NINJ2, NINL, NIPAL4, NLE1, NLRC4, NLRC5, NLRP1, NLRP12, NME4, NMI, NOL4L, NOTCH3, NPHP1, NPIPB3, NPIPB4, NPIPB5, NPL, NPPA, NR1H3, NR4A1, NR4A3, NR6A1, NREP, NRP2, NSUN7, NT5C3A, NT5C3B, NT5DC2, NT5M, NTN1, NUAK2, NUB1, NUCB2, NUDT1, NUDT16, NUDT7, NUF2, NUP210, NUP62, NUSAP1, OAS1, OAS2, OAS3, OASL, OAZ3, OCLN, OGN, OIP5, OLFM2, OLFML2A, OLFML3, OLR1, OMD, OPHN1, OPLAH, OPTN, OR5B21, ORC1, ORC6, OSBPL11, OSBPL7, OSGEP, OTULINL, OVGP1, OXCT1, OXNAD1, OXR1, P2RX1, P2RX4, P2RY1, P2RY10, P2RY13, PAIP2B, PAK1, PAQR4, PAQR7, PAQR8, PARL, PARP10, PARP12, PARP14, PARP9, PARVG, PATL1, PAX5, PCDH9, PCDHGB7, PCED1B, PCNA, PCNX1, PCNX3, PCYOX1L, PDCD1LG2, PDE4A, PDE4B, PDE4D, PDE4DIP, PDE6H, PDGFRA, PDGFRL, PDK2, PDK3, PDLIM2, PDLIM7, PDP1, PDPN, PDZD7, PECR, PEDS1, PEG3, PELI2, PER1, PER3, PEX11A, PEX12, PEX5L, PFKFB2, PFKFB3, PFN2, PGM2L1, PHETA1, PHEX, PHLDB1, PHLDB3, PHOSPHO1, PHTF2, PHYHD1, PI4K2B, PIEZO2, PIK3C2B, PIK3IP1, PIK3R3, PIM1, PIM2, PIM3, PIP4P2, PIP5K1B, PITHD1, PITPNB, PKD1L3, PKD2, PKIB, PKN3, PLA1A, PLA2G15, PLA2G4B, PLAGL1, PLAGL2, PLAUR, PLB1, PLBD1, PLBD2, PLCB1, PLCB2, PLCB4, PLCE1, PLCL1, PLD2, PLEKHA5, PLEKHB1, PLEKHG1, PLEKHG2, PLEKHG3, PLEKHG5, PLEKHM3, PLEKHN1, PLK3, PLK4, PLSCR1, PLTP, PLXDC2, PLXNA1, PLXNA2, PLXNC1, PMAIP1, PMFBP1, PML, PNKD, PNPLA1, PNPLA7, PNPT1, PNRC1, POGLUT1, POLE2, POLQ, POLR1G, POLR2A, POLR3GL, POLRMT, POMZP3, PON2, PP2D1, PPA1, PPARD, PPFIBP1, PPIF, PPM1K, PPP1R14C, PPP1R15B, PPP1R16B, PPP1R17, PPP1R18, PPP3CC, PRADC1, PRAME, PRC1, PRDM1, PRDM8, PRELID2, PRIM1, PRKACB, PRKAG2, PRKAR2B, PRKCE, PRNP, PROCR, PROS1, PROSER3, PRPF40B, PRPH2, PRR5L, PRRC2C, PRRG2, PRRT2, PRRX1, PRUNE2, PSD, PSD3, PSMA6, PSMB10, PSMB9, PSME2, PSRC1, PSTPIP2, PTCRA, PTGDR, PTGER2, PTGER3, PTGER4, PTGFRN, PTGIR, PTGS1, PTGS2, PTK2B, PTPN1, PTPN12, PTPN22, PTPRJ, PTPRK, PTPRM, PTPRO, PUS10, PVR, PXMP2, PXMP4, PYCARD, PYGL, PYROXD2, QPRT, RAB20, RAB30, RAB32, RAB3D, RAB3IP, RAB40B, RAB42, RAB6B, RAB8B, RABGAP1L, RACGAP1, RAD51, RAD51AP1, RAD54B, RADX, RAG1, RANBP17, RAP1B, RAPGEF1, RAPGEF2, RAPGEF5, RARRES1, RASGRF1, RASGRP1, RASGRP4, RASL11A, RASL11B, RASSF1, RASSF4, RBMXL1, RBPMS, RCAN1, RCBTB1, RCBTB2, RCN1, RCN3, RDH10, REC8, REEP4, REL, RELA, RELB, RELL2, REM2, REPIN1, REPS2, RETREG1, RFC2, RFC3, RFC4, RFFL, RFTN1, RFX2, RGCC, RGS1, RGS13, RGS16, RGS18, RGS2, RGS20, RGS9, RHBDF2, RHBDL3, RHD, RHEBL1, RHOB, RHOBTB1, RHOF, RHOH, RHOU, RHPN2, RIDA, RIGI, RILPL2, RIMBP3, RIMS3, RIPK2, RIPOR3, RITA1, RMDN2, RNASE1, RNASE4, RNASE6, RNASET2, RND3, RNF115, RNF125, RNF130, RNF144A, RNF144B, RNF145, RNF150, RNF166, RNF175, RNF19B, RNF213, RNF43, ROBO1, ROBO3, ROR1, RPGRIP1, RPGRIP1L, RPL39L, RPP25, RPS6KA5, RRP1B, RSAD2, RTKN, RTL10, RTP4, RUBCN, RUBCNL, RUFY3, RUNX2, RUNX3, RXRA, RYR1, S100A4, S100A6, S100B, S1PR1, SACK1G, SAMD13, SAMD4B, SAMD9, SAMD9L, SAMSN1, SAT1, SBNO2, SCAF1, SCAMP5, SCCPDH, SCIN, SCN11A, SCN1B, SCN9A, SDC3, SDC4, SDHAF3, SEC16B, SELENOM, SEMA3A, SEMA3C, SEMA4A, SEMA4D, SEMA6B, SEMA7A, SEPTIN8, SERPINA1, SERPINB9, SERPINE1, SERPING1, SESN1, SESN3, SEZ6, SFRP4, SFXN2, SGO2, SGPP2, SH3BGR, SH3D19, SH3PXD2B, SH3RF1, SHB, SHCBP1, SHE, SHFL, SHMT1, SHROOM1, SHROOM3, SIAH2, SIDT1, SIGIRR, SIGLEC1, SIGLEC10, SIK1, SIK3, SINHCAF, SIPA1L1, SIRPA, SIRPD, SIRT4, SIRT6, SIX5, SKA1, SKA3, SKIL, SLAMF1, SLAMF6, SLAMF7, SLC16A1, SLC16A10, SLC16A3, SLC16A6, SLC16A7, SLC16A9, SLC18B1, SLC19A1, SLC1A2, SLC1A3, SLC22A23, SLC22A4, SLC25A25, SLC25A28, SLC25A42, SLC25A48, SLC26A11, SLC2A6, SLC2A8, SLC2A9, SLC30A4, SLC35D4, SLC35E3, SLC35F2, SLC35F3, SLC36A4, SLC37A1, SLC37A2, SLC38A6, SLC39A10, SLC39A13, SLC39A14, SLC39A8, SLC40A1, SLC41A2, SLC43A1, SLC43A2, SLC45A4, SLC46A1, SLC46A3, SLC47A1, SLC48A1, SLC4A5, SLC4A7, SLC5A3, SLC5A6, SLC66A3, SLC6A12, SLC7A1, SLC7A11, SLC7A5, SLC7A8, SLC9A8, SLC9B2, SLCO5A1, SLFN11, SLFN5, SLITRK4, SMAD3, SMAD7, SMARCD3, SMC1B, SMC2, SMCO2, SMCO3, SMIM18, SMIM5, SMTNL1, SNCA, SNRNP25, SNTB1, SNX10, SNX18, SNX21, SNX24, SNX5, SOCS2, SOCS3, SOD2, SORD, SOWAHD, SOX12, SOX5, SP110, SP140, SPA17, SPAG4, SPAG5, SPATA18, SPATA31G1, SPATA6, SPATA7, SPATC1, SPEN, SPHK1, SPICE1, SPIN2B, SPINDOC, SPMIP2, SPPL2A, SPRED2, SPSB1, SPTB, SPTBN5, SPTLC3, SQLE, SQSTM1, SRC, SRCAP, SREBF1, SREBF2, SRGAP2, SRGAP3, SRGN, SRPK3, SRSF12, SSBP2, SSPN, SSX2IP, ST14, ST3GAL1, ST3GAL2, ST3GAL4, ST3GAL6, ST6GAL1, ST8SIA4, STAB1, STAMBPL1, STAP2, STARD13, STARD4, STAT1, STAT2, STAT3, STAT4, STAT5A, STEAP1B, STEAP3, STEAP4, STING1, STK17A, STK26, STK32C, STK39, STK4, STMN1, STON2, STOX2, STRIP2, STX10, STX11, STX19, STX2, STXBP5L, SUCNR1, SULF1, SULT1A1, SUMO4, SUN2, SUSD3, SUSD5, SUSD6, SV2B, SV2C, SVEP1, SYCP2L, SYDE2, SYK, SYMPK, SYN1, SYNC, SYNE1, SYNGR3, SYNM, SYNPO2, SYT1, TAB2, TACC3, TAGAP, TAGLN2, TAL1, TAMALIN, TANC2, TANK, TAP1, TAP2, TAPBP, TAS2R39, TBC1D10A, TBC1D10C, TBC1D13, TBC1D17, TBC1D24, TBC1D30, TBC1D8, TBC1D9, TBX1, TBXAS1, TCF19, TCF7L2, TDRD7, TDRKH, TEC, TECR, TECTA, TEDC1, TEDC2, TEKTIP1, TENT4A, TENT5C, TESC, TEX14, TFAP2C, TFAP4, TFCP2L1, TFPI, TFRC, TG, TGFA, TGFBR3, THBS1, THEM4, THEMIS2, THRA, THSD7A, TIAM2, TICAM1, TICRR, TIFAB, TIMP1, TIPE2, TIPIN, TJP1, TJP2, TK2, TKFC, TLCD3A, TLCD5, TLE1, TLN2, TLR4, TLR5, TLR7, TM6SF1, TMC5, TMC6, TMC8, TMCC2, TMCC3, TMEM106C, TMEM107, TMEM120A, TMEM121B, TMEM131, TMEM131L, TMEM132A, TMEM138, TMEM139, TMEM150C, TMEM154, TMEM169, TMEM170B, TMEM178A, TMEM217, TMEM255A, TMEM255B, TMEM268, TMEM273, TMEM39A, TMEM41A, TMEM45B, TMEM63B, TMEM64, TMEM65, TMEM67, TMEM70, TMEM71, TMEM86A, TMEM91, TMEM97, TMIGD3, TMPRSS13, TMT1A, TNC, TNF, TNFAIP2, TNFAIP3, TNFAIP6, TNFAIP8, TNFRSF11A, TNFRSF9, TNFSF10, TNFSF13B, TNFSF15, TNFSF18, TNFSF4, TNFSF8, TNFSF9, TNIK, TNIP1, TNIP2, TNIP3, TNS1, TNS3, TOM1, TOMM34, TOP1MT, TOP2A, TOR1B, TP53INP1, TP53INP2, TPCN1, TPD52, TPM1, TPM2, TPRA1, TPST1, TPST2, TPX2, TRABD2A, TRADD, TRAF1, TRAF2, TRAF3IP2, TRAF3IP3, TRAF5, TRAFD1, TRAIP, TRAM2, TREM1, TREM2, TRIB3, TRIM2, TRIM32, TRIM56, TRIM69, TRIM7, TRIP10, TRIP13, TRIQK, TRIT1, TRMT9B, TRPA1, TRPV5, TSC22D2, TSC22D3, TSFM, TSKU, TSPAN11, TSPAN13, TSPAN15, TSPAN2, TSPAN32, TSPAN33, TSPYL2, TTC39A, TTC39C, TTC7B, TTC9, TTN, TTYH2, TUBB2B, TVP23A, TXK, TXN, TXNRD3, TYMP, UACA, UBALD2, UBD, UBE2C, UBE2L6, UBE2T, UBE2Z, UBE3D, UBR4, UBXN11, UCHL3, UGCG, UHRF1, ULK3, UNC13A, UNC5B, UNC5C, UNC93B1, UNG, UPP1, UQCC5, USP11, USP12, USP13, USP18, USP51, USP53, UXS1, VAC14, VAT1L, VAV2, VAV3, VCAM1, VCAN, VEGFA, VEGFD, VILL, VMA22, VNN1, VOPP1, VPS37C, VRK2, VSIG10, VWA5A, VWCE, VWF, WARS1, WDHD1, WDR17, WDR31, WDR54, WDR76, WDR91, WEE1, WHRN, WLS, WNT4, WNT5A, WNT5B, WTAP, XAF1, XKR3, XPNPEP2, XRCC2, XRN1, XYLB, YPEL4, ZBP1, ZBTB10, ZBTB17, ZBTB7C, ZBTB8A, ZC3H12A, ZC3H12C, ZCCHC24, ZDHHC18, ZDHHC2, ZEB1, ZER1, ZFHX2, ZFP36L2, ZFP69B, ZFTA, ZGRF1, ZHX2, ZHX3, ZKSCAN4, ZMIZ2, ZMYND15, ZNF232, ZNF285, ZNF30, ZNF331, ZNF366, ZNF367, ZNF404, ZNF439, ZNF443, ZNF449, ZNF485, ZNF491, ZNF503, ZNF519, ZNF530, ZNF608, ZNF618, ZNF620, ZNF641, ZNF658, ZNF69, ZNF703, ZNF704, ZNF709, ZNF726, ZNF730, ZNF74, ZNF774, ZNF775, ZNF785, ZNF823, ZNF827, ZNF878, ZNF883, ZNFX1, ZNG1E, ZP3, ZSCAN31, ZSWIM4, ZSWIM5, ZWINT
